Paper: PMC13601668
Gene lists read by software from the paper's tables and supplementary files (Rummagene). Names were converted to human gene symbols, whatever the organism studied; row order is not kept.

Column: TRC2-12-e70321-s002.pdf-0-CD3
Genes (12): NCAM1, IL7R, FCGR3B, CD38, CCR7, PTPRC, CD4, CD14, CD19, CD8A, CD27, SDC1
